Paper: PMC7138992
Gene lists read by software from the paper's tables and supplementary files (Rummagene). Names were converted to human gene symbols, whatever the organism studied; row order is not kept.

Column: jtd-12-03-349.nxml--Genes; jtd-12-03-349.nxml--Ethnicity
Caption: consistent with HWE. More details about the characteristics of these studies were shown in **Table 1**  Characteristics of studies included in the meta-analysisMMP9MMP2MMP1MMP3MMP3, MMP9MMP1, MMP13MMP7MMP12, MMP13MMP2, MMP9MMP1, MMP3, MMP12MMP12MMP13
Genes (7): MMP1, MMP12, MMP13, MMP2, MMP3, MMP7, MMP9
